Paper: PMC12121000
Source: Rummagene, which extracts columns of genes from supplementary tables. Genes are given as human symbols even where the study used another organism, and not in the table's order.

Column: 13287_2025_4387_MOESM1_ESM.docx-3-category
Genes (20): DCAF1, FST, MPZ, RPGR, CD8A, LRP2, TWIST1, RPE65, AGFG1, CSTB, ABCA4, PTPRC, MT-ND1, CASP8AP2, VEGFA, ERG, MT-ND4, DAND5, DDX43, CD4
